Gene lists read by software from the paper's tables and supplementary files (Rummagene). Names were converted to human gene symbols, whatever the organism studied; row order is not kept.

Genes (1631): AADAC, ABAT, ABCC6, ABCC9, ABCG4, ABCG5, ABCG8, ABHD17B, ABI3, ABLIM1, ACAA2, ACAP1, ACAT2, ACHE, ACOT7, ACSF2, ACSM1, ACSS1, ACTB, ADAM8, ADAMDEC1, ADCY7, ADCYAP1, ADCYAP1R1, ADD2, ADD3, ADGRA1, ADGRB3, ADGRE5, ADGRL3, ADRA2A, ADRA2B, ADRA2C, AFF3, AFP, AGAP2, AGMAT, AGR2, AGTR1, AHI1, AHSG, AIF1, AIM2, AK4, AKAP6, AKNA, AKR1C4, ALAD, ALB, ALDH16A1, ALDH1A1, ALDH1B1, ALDH1L2, ALDH5A1, ALG2, ALS2CL, AMER3, AMPH, AMY2A, AMY2B, ANGPTL4, ANKRD33B, ANO9, AP1G2, AP1S3, AP3B2, APBA1, APBA2, APBB1, APBB1IP, APC2, APOA2, APOA5, APOBEC3B, APOH, AQP1, ARAP2, ARF6, ARFGAP3, ARFGEF3, ARHGAP15, ARHGAP17, ARHGAP25, ARHGAP27, ARHGAP30, ARHGAP36, ARHGAP4, ARHGAP9, ARHGDIB, ARHGDIG, ARHGEF1, ARHGEF28, ARHGEF3, ARHGEF6, ARID5A, ARL4C, ARL5C, ARMCX1, ARPC1B, ARPP21, ARVCF, ASB2, ASGR1, ASIC2, ASIC4, ASPG, ASPHD2, ASPRV1, ASTN1, ATCAY, ATL1, ATP11C, ATP1A3, ATP2B3, ATP6V0E2, ATP6V1B2, ATP6V1G2, ATP7A, ATP8A2, ATP9A, ATRNL1, AVIL, AVPR1B, AZGP1, B2M, B3GALNT1, B3GALT1, B3GAT1, B3GNT5, B3GNT8, B4GALNT1, BACH2, BAIAP2L2, BAK1, BANK1, BAZ1A, BCAN, BCAR3, BCAT1, BCL11A, BCL11B, BCL2L12, BCL2L14, BCL6, BEAN1, BEX1, BFSP2, BHLHA15, BHMT, BIN2, BIRC3, BLK, BLNK, BMP2K, BMPR1B, BNIPL, BRINP1, BRINP2, BRSK1, BRSK2, BTG1, BTG3, BTK, BTLA, C16orf54, C17orf78, C19orf38, C1R, C1orf115, C21orf91, C2CD4A, C2CD4B, C2orf68, C4orf51, C5, C6, C8B, C8orf34, CA10, CA14, CA9, CABP2, CACNA1B, CACNA1E, CACNA1I, CACNA2D3, CACNG2, CACNG5, CACNG7, CADM3, CADPS, CALB2, CALY, CAMTA1, CAPG, CAPZA1, CARD11, CARD14, CARTPT, CASP1, CASP3, CASP4, CASP6, CASP7, CASP8, CASR, CAT, CBLB, CBX7, CCDC125, CCDC136, CCDC154, CCDC178, CCDC183, CCDC88B, CCDC88C, CCDC92, CCL19, CCL21, CCL22, CCL25, CCL5, CCM2, CCR4, CCR6, CCR7, CCR8, CCR9, CD160, CD180, CD19, CD2, CD22, CD226, CD247, CD27, CD274, CD300A, CD300C, CD36, CD37, CD38, CD3D, CD3E, CD3G, CD4, CD40, CD40LG, CD48, CD5, CD53, CD55, CD5L, CD6, CD68, CD69, CD7, CD72, CD74, CD79A, CD79B, CD82, CD83, CD84, CD8A, CD8B, CD96, CDC42SE1, CDCA4, CDCA7, CDH9, CDK19, CDK2, CDK5R2, CDKL2, CDT1, CEL, CELA1, CELA2A, CELA3B, CELF4, CEND1, CEP170B, CEP85, CES3, CFAP36, CFAP43, CFB, CFD, CFP, CHAT, CHD5, CHGB, CHID1, CHN1, CHP2, CHPF, CHRM1, CHRM2, CHRNA3, CHRNA5, CHRNA7, CHRNB2, CHRNB4, CHST11, CHST3, CHST4, CHSY1, CIITA, CITED1, CLCF1, CLDN18, CLEC4F, CLGN, CLIP3, CLPS, CLSTN2, CLVS1, CLVS2, CMTM7, CNKSR2, CNN2, CNP, CNR1, CNR2, CNTN1, CNTN2, CNTN3, CNTN5, CNTNAP5, CORO1A, CORO2B, COTL1, COX6A2, CPA1, CPA2, CPA6, CPB1, CPEB1, CPLX1, CPN2, CPNE6, CPNE9, CPS1, CPT1B, CR2, CREG2, CREM, CRHR1, CRIM1, CRLF3, CRMP1, CRTAM, CSDC2, CSF1R, CSF2RB, CSK, CSPG5, CST7, CST8, CTIF, CTNNA2, CTNNA3, CTNND2, CTRB2, CTRL, CTSS, CTSW, CTXN1, CUZD1, CX3CR1, CXCL12, CXCL13, CXCL6, CXCR2, CXCR5, CXCR6, CYB561, CYB561A3, CYBA, CYBB, CYP11A1, CYP1A2, CYP1B1, CYP27A1, CYP2C18, CYP2C8, CYP2C9, CYP3A5, CYP4A11, CYP4B1, CYP4F2, CYP4X1, CYTH1, CYTH4, CYTIP, DAO, DBH, DBP, DCBLD2, DCC, DCTD, DCX, DDC, DDI2, DEF6, DENND1C, DENND4B, DGKA, DGKB, DGKG, DGKI, DHX58, DISP2, DKK1, DKK3, DLGAP1, DMBT1, DMGDH, DMKN, DMP1, DMTN, DNAH6, DNAH8, DNAJA4, DNAJB7, DNAJB9, DNAJC12, DNAJC6, DNASE1L3, DNER, DNM1, DNM3, DOC2B, DOCK10, DOCK2, DOCK3, DOCK8, DOK1, DOK2, DOK3, DOK5, DONSON, DPP10, DPYSL3, DPYSL5, DRAXIN, DRD2, DSC3, DTX1, DUSP2, DUSP8, DYNC1I1, EBF1, ECE2, ECEL1, ECH1, EDN3, EEF1A2, EGR1, EGR3, EIF3F, ELAVL2, ELAVL3, ELAVL4, ELF1, ELF4, ELMO1, EMILIN1, EML4, EML6, EMP3, ENO2, ENPP6, ENTPD3, ENTPD4, ENTPD5, EPB41L4A, EPDR1, EPHA5, EPSTI1, ERC2, ERMAP, ESRP1, ESYT3, ETS1, ETV3, EVI2A, EVI2B, EVL, EXOSC8, EXTL1, EYA1, EZR, F12, FABP4, FABP7, FAIM2, FAM107B, FAM111A, FAM120C, FAM131B, FAM163A, FAM171B, FAM174B, FAM20C, FAM219A, FAM43A, FAM43B, FAM53B, FAM78A, FAM78B, FAT2, FAXC, FBL, FBXO2, FBXO44, FBXO5, FCER2, FCGR2B, FCHO1, FCHSD2, FCMR, FCRL1, FCRLA, FDFT1, FDPS, FERMT3, FES, FEZ1, FFAR3, FGA, FGB, FGD3, FGF14, FGFBP1, FGG, FGR, FHOD3, FICD, FILIP1L, FITM2, FKBP11, FKBP1B, FLI1, FLT3, FMNL3, FMO1, FMO5, FNDC3A, FNDC3B, FOXP3, FRMD5, FRMPD1, FRMPD4, FRRS1L, FSCN1, FSD1, FSD1L, FSTL5, FUT7, FXYD5, FXYD7, FYB1, FYN, FZD10, G6PC2, GABBR2, GABRA5, GABRG2, GAD1, GADD45B, GAL, GALM, GALR1, GAP43, GARNL3, GATA1, GATA2, GBP4, GBP5, GBP6, GCM2, GDAP1, GDAP1L1, GDF11, GFAP, GIMAP1, GIMAP1-GIMAP5, GIMAP4, GIMAP6, GIMAP7, GIMAP8, GLIPR2, GLP1R, GLRA1, GLRB, GM2A, GMFG, GMIP, GNAT2, GNAZ, GNB3, GNG10, GNG3, GNG4, GP2, GPCPD1, GPR132, GPR158, GPR171, GPR174, GPR18, GPR183, GPR22, GPR3, GPR33, GPR6, GPR65, GPR83, GPSM3, GRAMD4, GRAP, GRAP2, GREM1, GRIA1, GRIA3, GRIA4, GRIN1, GRK6, GRM4, GRM7, GRP, GSDMA, GSDMC, GSDMD, GSG1, GSPT2, GSTA5, GUCA2A, GYPC, HAAO, HAND1, HAND2, HAPLN4, HAUS5, HBEGF, HCK, HCLS1, HCN2, HCN3, HCRTR1, HCST, HECW1, HELZ2, HEMGN, HERC4, HGD, HID1, HIPK4, HKDC1, HLA-A, HLA-DMA, HLA-DMB, HLA-DOA, HLA-DOB, HLA-DQA1, HLA-DQB1, HLA-DRB5, HLA-E, HMGB2, HMGCS2, HMX1, HNF4G, HOXA1, HOXB8, HOXC6, HOXC8, HOXC9, HPCA, HPCAL4, HPD, HPSE, HPX, HS3ST2, HS3ST3B1, HS3ST5, HS3ST6, HSD3B2, HSH2D, HSPA13, HSPA4L, HSPH1, HTR3A, HTR3B, HTR5A, HVCN1, HYOU1, IAPP, ICA1, ICA1L, ICAM1, ICAM2, ICOS, ID2, ID3, IDS, IER2, IER5, IFI16, IFI30, IFI44L, IFIT1, IFIT3, IFNGR1, IFT20, IGFALS, IGFBP2, IGFLR1, IGSF11, IKZF1, IKZF3, IL10RA, IL12A, IL12B, IL13RA2, IL16, IL17RA, IL18, IL21R, IL22RA2, IL23R, IL27RA, IL2RA, IL2RB, IL2RG, IL40, IL4I1, IL4R, IL5RA, IL6, IL7R, IL9R, IMPDH2, IMPG1, INA, INPP4B, INPP5D, INSIG1, INSM2, IPCEF1, IQSEC3, IRAK2, IRAK3, IRAK4, IRF1, IRF2, IRF5, IRF7, IRF8, IRF9, ISG20, ITGA4, ITGAL, ITGB2, ITGB7, ITIH3, ITK, ITLN1, ITPRIPL1, JAKMIP2, JAKMIP3, JHY, JPH3, JPH4, JUNB, KBTBD11, KBTBD6, KCNA4, KCNC4, KCND2, KCNF1, KCNH1, KCNIP1, KCNIP4, KCNJ15, KCNMA1, KCNQ2, KCNQ3, KCNT1, KCTD14, KHDRBS3, KIAA0040, KIAA0319, KIAA0513, KIAA1549L, KIF1A, KIF1B, KIF21A, KIF21B, KIF26B, KIF3A, KIF5A, KIF5C, KIFAP3, KLC1, KLC2, KLF2, KLHL14, KLHL34, KLHL6, KLK3, KLK8, KLRD1, KMO, KNG1, KRT19, KYNU, L3MBTL3, LAD1, LAMP3, LAPTM5, LAT, LAT2, LAX1, LBR, LCK, LCP1, LCP2, LDLR, LECT2, LEF1, LENEP, LFNG, LGALS12, LGALS2, LGALS9B, LGALSL, LHFPL4, LIMD2, LINGO2, LIX1, LMAN1, LMBRD2, LMNB1, LMO2, LOC728392, LONRF2, LPAR6, LPXN, LRG1, LRP11, LRRC3, LRRC4C, LRRK1, LRRK2, LSAMP, LSP1, LTA, LTB, LTBP2, LY6D, LY6E, LY75, LY86, LY9, LYL1, LYN, LYPLAL1, LYRM9, LYZ, MAB21L1, MAB21L2, MAB21L3, MAGEE1, MAGT1, MALT1, MANEAL, MANF, MAOB, MAP1A, MAP1B, MAP3K1, MAP3K14, MAP3K15, MAP4K1, MAP4K2, MAP6, MAP7D2, MAP9, MAPK10, MAPK8IP2, MAPKAPK3, MAPT, MARCKSL1, MARCO, MAT1A, MBNL1, MCAM, MCEMP1, MCM5, MCM6, MCM7, MCOLN2, ME1, ME2, MEF2C, METTL23, MFGE8, MFNG, MGAT4A, MGST2, MICAL1, MIF4GD, MIMS2, MKNK2, MKRN3, MLLT11, MMP23B, MMP24, MMP7, MOB1A, MOB3A, MORN4, MPEG1, MRAP2, MS4A1, MSLN, MSMO1, MSN, MTCL3, MUC3A, MYB, MYBPC1, MYC, MYL1, MYLIP, MYO1E, MYO1G, MYO7A, N4BP3, NAB2, NALCN, NAP1L2, NAP1L5, NAPB, NAPSA, NAT8, NAV3, NBAS, NCALD, NCF1, NCF2, NCF4, NCKAP1L, NCS1, NDE1, NDN, NDRG4, NEB, NECAB1, NECAP2, NEDD9, NEFH, NEFL, NEGR1, NELL1, NELL2, NEMP2, NET1, NETO1, NEURL3, NEUROD4, NFASC, NFATC1, NFIL3, NFKB2, NFKBIA, NFKBID, NFKBIE, NGB, NGFR, NHP2, NIPAL1, NIPAL2, NKG7, NKIRAS1, NLRC3, NLRC4, NLRC5, NMNAT2, NOL3, NOL4, NOS1, NOTCH2, NOXRED1, NPL, NPY, NR1D1, NRCAM, NRG3, NRIP3, NRM, NRROS, NRSN1, NRSN2, NRXN1, NSG1, NSG2, NT5C1A, NTRK1, NUCB2, NWD2, NXPE2, NXPE3, NYAP2, OAS3, OAT, OGDHL, OIT3, OLFM1, OLFM2, OMG, OMP, OPRL1, OPRM1, OSBPL10, OSBPL6, OSTC, OVOL1, OVOL2, OXTR, P2RY1, P2RY10, P2RY13, PAG1, PAGR1, PAK3, PAPPA2, PARM1, PARP14, PARP9, PARVA, PARVG, PAX5, PCBD1, PCBP3, PCDH10, PCDHA1, PCDHA10, PCDHA13, PCDHA3, PCDHA4, PCDHA7, PCDHA9, PCDHAC2, PCDHB3, PCSK1, PDCD1LG2, PDE10A, PDE7A, PDIA2, PDIA6, PDLIM1, PDLIM2, PDYN, PDZRN4, PFKFB3, PFN1, PFN2, PGBD5, PGC, PGLYRP1, PGLYRP2, PGM3, PHF11, PHF24, PHOX2A, PHOX2B, PHYHIP, PHYHIPL, PIK3AP1, PIK3C2B, PIK3CD, PIK3CG, PIM1, PIP4K2A, PIRT, PKDREJ, PLA2G1B, PLA2G2D, PLA2G4F, PLA2G5, PLA2G6, PLAC8, PLAGL1, PLAUR, PLBD1, PLCB2, PLCG2, PLD4, PLEK, PLEKHA2, PLEKHF2, PLEKHG2, PLEKHO1, PLEKHO2, PLG, PLK3, PLPP5, PLPPR4, PLPPR5, PM20D1, PML, PNLIP, PNLIPRP2, PNMA2, PNMA3, POLD1, POLD4, PON1, POU2AF1, POU2F2, PPM1L, PPM1M, PPP1R16B, PPP1R18, PPP2R2B, PPP2R2C, PPP2R5B, PPP3CC, PRCP, PREPL, PREX1, PRF1, PRKAR1B, PRKCD, PRKCQ, PRKD2, PRLR, PROK2, PRPH, PRR5, PRRT3, PRSS2, PRSS3, PRSS53, PRUNE2, PSD4, PSMB8, PSMB9, PSME1, PSTPIP1, PTGER3, PTGIR, PTP4A3, PTPN18, PTPN22, PTPN6, PTPN7, PTPRC, PTPRCAP, PTPRN, PTPRT, PTTG1, PXDC1, PYCARD, PYCR1, PYM1, RAB32, RAB39B, RAB3A, RAB3B, RAB3C, RAB6B, RAB9B, RABEP2, RAC2, RAC3, RAD50, RALGPS2, RALYL, RAP2C, RASA3, RASA4, RASAL1, RASAL3, RASGRP1, RASGRP2, RASGRP3, RASSF2, RASSF5, RBFOX1, RBM11, RBM3, RBM38, RCSD1, RDH12, REEP1, REEP2, REEP5, REG3A, REG3G, REL, RELB, RENBP, REST, RFTN1, RGS1, RGS14, RGS17, RGS19, RGS20, RGS4, RGS7, RGS9, RHBDF2, RHOF, RHOG, RHOH, RIC3, RIMKLA, RIN3, RINL, RIPK3, RIT2, RNASE1, RNASE6, RNASEL, RNASET2, RNF144A, RPGRIP1, RPH3A, RPL18A, RPS15A, RPS2, RPS6KA1, RPS6KA2, RRAD, RRAGB, RRAS2, RSPH3, RSPO2, RTN1, RTP1, RTP4, RUFY3, RUNX1, RUNX2, RUNX3, RXFP1, RYR2, S100A5, S100A9, S100G, S100Z, S1PR1, S1PR4, SAA2-SAA4, SAMD11, SAMHD1, SAMSN1, SASH3, SBK1, SBNO2, SCD, SCIN, SCML4, SCN1A, SCN2B, SCN4B, SCN9A, SCRN1, SCUBE1, SCUBE3, SDF2L1, SEC61G, SELE, SELL, SELPLG, SEMA4A, SERPINA1, SERPINA11, SERPINA3, SERPINA6, SERPINB1, SERPINC1, SERPINI1, SERPINI2, SEZ6L2, SFT2D1, SGIP1, SGPP2, SGTB, SH2B3, SH2D2A, SH2D3C, SH3BGRL3, SH3BP2, SH3BP5, SH3GL2, SH3KBP1, SHC2, SHC4, SHISA5, SHISA9, SHOX2, SIDT1, SIGLEC1, SIGLEC10, SIPA1, SIT1, SLA, SLA2, SLAMF1, SLAMF6, SLAMF7, SLAMF8, SLC10A1, SLC10A2, SLC10A4, SLC12A3, SLC14A1, SLC18A1, SLC18A2, SLC22A2, SLC22A3, SLC23A3, SLC25A21, SLC25A37, SLC25A45, SLC26A3, SLC27A5, SLC28A2, SLC31A1, SLC35F3, SLC35G2, SLC37A2, SLC38A1, SLC38A11, SLC44A3, SLC45A1, SLC5A5, SLC5A7, SLC68A1, SLC6A15, SLC6A2, SLC7A11, SLC7A14, SLC7A4, SLC8A1, SLC8A3, SLC8B1, SLCO1B3, SLCO2B1, SLFN13, SLITRK1, SLITRK3, SLITRK6, SMAD9, SMAGP, SMC4, SMCHD1, SMIM1, SMYD1, SNAP25, SNAP47, SNAP91, SNCA, SNCG, SNN, SNPH, SNRPN, SNURF, SNX20, SOX11, SP110, SP140, SPATS1, SPHKAP, SPI1, SPIB, SPINK4, SPN, SPOCK2, SPOCK3, SPRN, SQLE, SRGAP3, SRPK3, SRRM4, SSH2, SSTR2, ST3GAL1, ST6GALNAC5, ST8SIA4, ST8SIA6, STAC, STAP1, STAT1, STAT4, STAU2, STK10, STK17B, STK32A, STK4, STMN2, STMN3, STMN4, STRC, STX1B, STXBP1, SULT4A1, SUN2, SUSD3, SV2A, SV2C, SVOP, SWAP70, SYBU, SYCE1, SYCN, SYK, SYN1, SYN2, SYNDIG1L, SYNGR1, SYNGR3, SYNPO2, SYNPR, SYP, SYT1, SYT10, SYT11, SYT17, SYT2, SYT4, SYT5, SYT9, TAC1, TAGAP, TAGLN3, TAP1, TBC1D10C, TBC1D16, TBC1D4, TBX20, TCEAL6, TCFL5, TCOF1, TCP11L2, TDRKH, TEC, TESPA1, TF, TFAP2B, TFEB, TFEC, TFF2, TGFB1, TGFBR2, TGIF1, TGM1, TH, THEMIS, THEMIS2, TIFAB, TIMD4, TINAG, TINAGL1, TIPE2, TK1, TLL2, TLN2, TLR1, TLR7, TLR9, TLX2, TMC3, TMC8, TMCO4, TMED3, TMED6, TMEFF1, TMEFF2, TMEM100, TMEM114, TMEM123, TMEM130, TMEM132C, TMEM151A, TMEM154, TMEM169, TMEM178B, TMEM179, TMEM200A, TMEM200C, TMEM202, TMEM243, TMEM38A, TMEM59L, TMEM63C, TMEM74, TMEM86A, TMOD1, TMOD3, TMPRSS11D, TNF, TNFAIP3, TNFAIP8, TNFRSF13B, TNFRSF13C, TNFRSF18, TNFRSF1B, TNFSF11, TNIP1, TP53, TP53I11, TP53INP2, TPPP3, TRAF1, TRAF3IP3, TRAF4, TRAF5, TRAM1L1, TRAT1, TREML2, TREX1, TRIM14, TRIM5, TRIM55, TRIM59, TRIM6-TRIM34, TRIM67, TRIM7, TRIM9, TRNP1, TRO, TRPC3, TRPC5, TRPC7, TSPAN32, TSPYL4, TTBK1, TTBK2, TTC7A, TTC8, TTC9, TTC9B, TTL, TTLL7, TTN, TTYH1, TTYH3, TUB, TUBA1A, TUBB2A, TUBB2B, TUBB3, TUBB4A, TXK, TYROBP, UBA7, UBASH3A, UBD, UCHL1, UCN3, UGT1A4, UGT2B10, UGT2B17, UGT2B28, UGT2B7, UNC13A, UNC13B, UNC13D, UNC79, UNC93B1, UQCC2, USP13, USP25, USP29, UTF1, VASP, VAT1L, VAV1, VAV2, VCAM1, VGF, VILL, VIP, VPREB3, VRK2, VSIG4, VSIR, VSNL1, VSTM2L, VWC2L, WAS, WDFY4, WDR27, WFS1, WHRN, WIPF1, WNT2B, WNT7A, XCR1, XKR4, XKRX, YIPF2, YWHAG, ZAP70, ZBP1, ZC3H12A, ZC3H12D, ZCCHC12, ZCWPW1, ZDBF2, ZDHHC18, ZDHHC22, ZFP36, ZFP36L1, ZFP82, ZG16, ZMAT4, ZMYND15, ZNF365, ZNF442, ZNF616, ZNF831, ZWINT, ZYX
Column: 42003_2024_6527_MOESM4_ESM.xlsx-Sheet1-Unnamed_5

Genes (1170): A1CF, AADAC, AAMDC, ABAT, ABCB1, ABCC2, ABCC3, ABCC6, ABCD3, ABCG2, ABCG5, ABCG8, ABHD2, ABHD3, ABHD4, ABHD6, ACAA1, ACAA2, ACAD11, ACADL, ACADM, ACADS, ACADVL, ACAT2, ACBD4, ACBD5, ACE, ACE2, ACER1, ACO1, ACO2, ACOT1, ACOT11, ACOT12, ACOT2, ACOT4, ACOT8, ACOX1, ACOX2, ACSF2, ACSL1, ACSL5, ACSL6, ACSM5, ACY1, ACY3, ADA, ADAM11, ADAM33, ADAMDEC1, ADAMTSL5, ADAP1, ADGRG4, ADGRG7, ADH1C, ADH4, ADIPOR2, ADTRP, AGMAT, AGMO, AGPAT2, AGR2, AHCYL1, AHCYL2, AIM2, AK2, AKR1B10, ALAS1, ALDH1A1, ALDH1A3, ALDH1B1, ALDH1L1, ALDH2, ALDH3A2, ALDH3B1, ALDH4A1, ALDOB, ALPI, ALPP, ALS2, AMDHD1, AMN, ANGPTL4, ANKRD63, ANKRD9, ANKS4B, ANKUB1, ANO4, ANO6, ANO7, ANO9, ANPEP, ANXA13, ANXA2, AOC1, AOC3, AP2A2, APOA1, APOA2, APOA4, APOB, APOC2, APRT, AQP11, AQP3, AQP5, AQP7, AREG, ARFGEF3, ARG2, ARHGAP32, ARHGAP42, ARHGEF16, ARHGEF4, ARHGEF40, ARID3B, ARL14, ARL4D, ART1, ARX, ASAH2, ASIC3, ASIC5, ASPDH, ASPG, ATL2, ATOH1, ATP10B, ATP1A1, ATP1B1, ATP2B1, ATP6V0D2, ATP6V1B1, ATP7B, ATP8B1, B3GLCT, B3GNT3, B3GNT7, B3GNT8, B4GALNT2, B4GALNT3, B4GALT6, BAIAP2L2, BAK1, BARX2, BATF2, BBOX1, BCAR1, BCHE, BCL2A1, BCL2L15, BCO1, BCO2, BDH1, BIN2, BKGD, BMP5, BPIFB3, BPNT1, BST1, BTNL2, C11orf24, C11orf86, C17orf78, C2, C20orf173, C2CD2L, C2CD4B, C2orf72, C3orf52, C8B, CA12, CA2, CA9, CACNA1E, CACNA1I, CALB1, CALML4, CAPN9, CASP6, CASP7, CASZ1, CAT, CBLC, CBR1, CBR3, CCDC116, CCDC40, CCDC68, CCK, CCL19, CCL21, CCL22, CCL25, CD2, CD200R1L, CD209, CD247, CD27, CD28, CD36, CD3D, CD3G, CD5L, CD6, CD84, CDA, CDC50B, CDH17, CDHR2, CDHR5, CDK18, CDKN1A, CDKN2B, CDKN3, CDR2, CDS1, CDX1, CDX2, CEACAM1, CEACAM18, CEACAM20, CELA3A, CENPU, CENPV, CFAP58, CFD, CFTR, CGREF1, CHDH, CHEK1, CHMP4C, CHMP6, CHN2, CHP1, CHP2, CHPT1, CIDEB, CIDEC, CISD3, CKAP2L, CKB, CLCA1, CLCA4, CLCN2, CLCN5, CLDN15, CLDN2, CLDN4, CLDN7, CLEC2A, CLIC5, CLRN3, CMBL, CMTM7, CNDP1, CNDP2, CNNM4, CNP, CNPY1, CNTN4, COBL, COL1A1, COL3A1, CORO2A, COX5A, COX7A1, COXFA4L3, CPA6, CPPED1, CPS1, CPT2, CRAT, CREB3L3, CRIP1, CROT, CRYAB, CRYBA2, CRYL1, CS, CSF2, CST6, CTH, CTNND1, CTRC, CUBN, CX3CL1, CXCL14, CXCL6, CYB5B, CYBRD1, CYC1, CYCS, CYP2B6, CYP2C18, CYP2C8, CYP2C9, CYP2J2, CYP3A5, CYP3A7, CYP4A11, CYP4B1, CYP4F11, CYP4F12, CYP4F2, CYP4F8, CYP4V2, DAB1, DAO, DBI, DCST2, DCX, DDC, DDHD2, DDX43, DDX60, DECR1, DECR2, DEGS2, DERA, DERL3, DGAT1, DGAT2, DHRS1, DHRS11, DHRS4, DIO2, DLST, DMC1, DNAAF1, DNAJC22, DNASE1, DNASE2B, DNER, DNM1, DNMBP, DOCK10, DOCK5, DOK4, DPEP1, DPP4, DPPA5, DPYD, DQX1, DRP2, DSC2, DSN1, DSTN, DUOX2, DUOXA2, DYNLT1, ECH1, EEPD1, EFNA1, EGFL8, EGLN3, EHHADH, EIF6, ELF3, ELOVL6, EMP1, EMP3, ENO1, ENPEP, ENPP3, ENPP7, ENTPD5, ENTPD7, ENTPD8, EPB41L3, EPB41L4B, EPCAM, EPHA1, EPHA2, EPHX1, EPHX2, EPS8, EPS8L2, EPS8L3, ERBB3, EREG, ERICH4, ERLIN1, ERP27, ESD, ESPN, ETFDH, ETV1, EXOC3L4, EZR, F5, F7, FAABTP, FABP1, FABP2, FABP7, FAHD1, FAM234A, FAM3B, FANCB, FBLN1, FBP1, FBP2, FBXO25, FBXO48, FCGBP, FCGR2B, FER1L6, FEV, FGD4, FGF12, FGFR4, FIGN, FILIP1L, FKBP5, FMN1, FMO4, FMO5, FNDC10, FOSL2, FOXQ1, FOXR2, FRK, FUCA2, FXYD5, FZD5, GABRP, GABRR2, GADD45A, GAL, GAL3ST2, GALM, GALNT4, GAPDH, GAPT, GATA4, GATA5, GATA6, GBP6, GCHFR, GCLC, GCLM, GCNT3, GCNT4, GDA, GDPD1, GDPD2, GGH, GGT1, GGT6, GIMAP1, GIMAP1-GIMAP5, GIMAP4, GIMAP7, GIMD1, GIP, GIPC2, GJB2, GJB5, GLDC, GLIPR1, GLIPR2, GLIS1, GLOD5, GLRX, GLTPD2, GLYAT, GMFG, GNA11, GNAT1, GNG10, GNGT2, GOLT1A, GOT1, GPA33, GPC4, GPD1, GPD2, GPI, GPR151, GPR155, GPR171, GPRC5A, GPRIN3, GPSM2, GPT, GPX2, GREB1, GRTP1, GSDMC, GSDMD, GSR, GSS, GSTA5, GSTK1, GSTM2, GSTM4, GSTM5, GSTO1, GSTP1, GUCA2A, GUCA2B, GUCY2C, GZMA, HADHA, HADHB, HBEGF, HDHD3, HEPH, HES2, HHIP, HHIPL1, HIPK2, HKDC1, HLA-A, HLA-E, HMGCS2, HNF4A, HNF4G, HOOK2, HPGD, HSD17B11, HSD17B2, HSD17B4, HSD17B6, HSD3B1, HSF5, HTATIP2, HYPK, IDH1, IDO1, IFI44L, IFIH1, IFIT1, IFIT1B, IGF2BP2, IGFBP5, IGFBP6, IGFLR1, IGSF23, IGSF3, IGSF5, IGSF9, IHH, IL11RA, IL18, IL22RA1, IMPA2, INF2, INSL3, IPMK, IQGAP2, IRF4, IRX1, ISX, ITGA3, ITGB7, ITIH4, ITK, ITLN1, ITM2A, ITPK1, IYD, KALRN, KCNE3, KCNK10, KCNK3, KCTD19, KHK, KIAA0232, KIAA0319L, KLC4, KLF4, KLF5, KLHDC7A, KLHL40, KLK3, KRT20, KRT8, KYNU, L2HGDH, LAD1, LAMB3, LASP1, LAX1, LCK, LCN2, LCP2, LCT, LDB3, LDHA, LEAP2, LETM1, LGALS2, LGALS3, LGALS4, LGALS9B, LHFPL3, LIMA1, LIPA, LIPE, LIPH, LMO7, LMX1A, LPCAT3, LPGAT1, LPIN2, LPIN3, LRP1, LRP12, LRR1, LRRC19, LRRC66, LRRC8B, LSM5, LSM7, LSR, LTB4R2, LTF, LUZP1, LYPD8, MAF, MAFB, MAL2, MALL, MALRD1, MANSC4, MAOA, MAP3K13, MAP7, MAPK13, MAPK4, MARVELD3, MAX, MCU, MDH1, MDH2, ME1, MEP1A, MEP1B, MERTK, METRNL, METTL23, MFNG, MFSD2A, MFSD6L, MGAM, MGAT3, MGAT5, MGST1, MGST2, MGST3, MICU1, MISP, MKRN2OS, MLIP, MME, MMP10, MMP13, MOCOS, MOCS2, MOGAT2, MOV10, MPO, MPP1, MS4A10, MS4A12, MS4A8, MSRA, MTCH2, MTCL2, MTTP, MUC13, MUC2, MUC3A, MVP, MXD1, MXI1, MYH14, MYO1A, MYO1D, MYO5B, MYO7B, MYOM3, MYRFL, MZB1, NAALADL1, NADK2, NAGS, NAPRT, NAT8, NCF4, NCKAP5, NCOA4, NDFIP2, NDST3, NECAB2, NET1, NEUROD4, NFE2L2, NHSL1, NHSL3, NKRF, NLRC4, NLRC5, NLRP6, NLRP9, NMUR1, NOCT, NOSTRIN, NPAS2, NPC1L1, NPTX1, NQO1, NR1H4, NR1I2, NR1I3, NR3C2, NRG4, NRM, NRROS, NUDT12, NUDT17, NUMB, NYAP2, OASL, OCIAD2, OCLN, OGDH, OPTN, OSBPL6, OSGIN1, OTC, OTOP3, OVOL1, P2RX1, PADI4, PAFAH2, PAGR1, PAH, PAK1, PANK3, PAPPA2, PAPSS2, PAQR7, PAQR9, PARD6B, PARP12, PARVG, PAX8, PC, PCDHA1, PCDHA7, PCDHGA10, PCDHGA5, PCDHGA7, PCK1, PCSK5, PCYT1A, PCYT2, PDCD6, PDE9A, PDK4, PDZK1, PEG10, PEPD, PERP, PEX11A, PEX19, PFKFB4, PGD, PGLYRP1, PGM1, PGM2, PGRMC1, PHLPP2, PHOSPHO1, PHYH, PI15, PI4K2B, PIEZO1, PIGR, PIPOX, PITX2, PKLR, PKM, PLA2G12B, PLA2G4F, PLAC8, PLCB3, PLD1, PLEK2, PLEKHA8, PLEKHB2, PLEKHG6, PLEKHH1, PLIN2, PLIN3, PLPP2, PLS1, PM20D1, PMEL, PNOC, PNP, PODN, PON2, POR, POSTN, PPA1, PPARA, PPARD, PPARG, PPARGC1A, PPFIA3, PPM1J, PPME1, PPP1R14D, PRAP1, PRDM8, PRDX5, PRKAR2A, PRKCQ, PRKG2, PRND, PROCA1, PRODH2, PROZ, PRR15, PRSS1, PRTN3, PSTPIP2, PTGR1, PTK6, PTPN7, PTPRH, PYROXD2, QPCT, RAB11FIP1, RAB11FIP3, RAB4A, RANBP3L, RASAL3, RASGRF2, RASGRP1, RASGRP4, RBM47, RBP2, RDH16, REEP6, REG4, REP15, RETSAT, RFK, RGS14, RGS19, RHBG, RHOC, RHOD, RHOH, RINL, RMDN3, RNASE2, RNASE6, RNASEL, RNF103, RNF128, RNF152, RNF186, RNF43, ROR2, RPA3, RPGRIP1, RPRML, RSPO4, S100A4, S100G, SACK1B, SAMSN1, SAR1B, SASH3, SBSPON, SCAMP5, SCARB1, SCIN, SCN4B, SCP2, SDCBP2, SDHC, SDHD, SEC14L2, SEC16B, SEC23A, SEC24D, SECTM1, SEMA4G, SEMA6A, SEPHS2, SERINC2, SERPINA3, SERPINA6, SERPINA7, SERPINB6, SERPINF2, SETD6, SFN, SFTPD, SGCZ, SGK1, SGK2, SH2D7, SH3D19, SH3RF2, SI, SIGLEC8, SIPA1L3, SIRPB1, SIT1, SLA2, SLAMF6, SLC10A5, SLC11A2, SLC13A1, SLC13A2, SLC15A1, SLC16A3, SLC16A5, SLC16A9, SLC17A4, SLC19A1, SLC19A3, SLC22A1, SLC22A12, SLC22A13, SLC22A5, SLC23A2, SLC25A10, SLC25A15, SLC25A18, SLC25A20, SLC25A24, SLC25A34, SLC25A44, SLC25A45, SLC25A5, SLC26A2, SLC26A3, SLC26A6, SLC27A2, SLC27A4, SLC28A1, SLC2A2, SLC2A4, SLC2A5, SLC2A7, SLC2A9, SLC30A10, SLC31A1, SLC35A5, SLC35D1, SLC35E3, SLC35F2, SLC35G1, SLC37A4, SLC39A14, SLC39A4, SLC3A1, SLC40A1, SLC41A2, SLC43A2, SLC46A1, SLC47A1, SLC4A4, SLC4A5, SLC4A7, SLC51A, SLC51B, SLC52A2, SLC5A1, SLC5A11, SLC5A9, SLC60A2, SLC67A1, SLC67A2, SLC6A19, SLC6A20, SLC6A3, SLC6A8, SLC7A7, SLC7A9, SLC8A3, SLC9A2, SLC9A3, SLC9B2, SMAD9, SMIM17, SMIM22, SMIM24, SMPDL3B, SMPX, SMTNL2, SNTB1, SNTG2, SNX25, SNX7, SOAT2, SOD1, SORCS3, SORD, SOSTDC1, SOWAHA, SOWAHB, SP140, SP5, SPATA22, SPECC1, SPINT1, SPIRE2, SPO11, SPRR1A, SPTLC2, SRMS, SRR, SRXN1, ST14, ST3GAL4, ST6GALNAC4, STAP2, STAT4, STYK1, SUCLA2, SULF2, SULT1B1, SULT2B1, SYNPO, SYTL5, TALDO1, TARM1, TBC1D4, TBX3, TCEAL6, TCF24, TCN2, TDRD7, TEAD2, TEKT1, TESK2, TESPA1, TEX11, TEX12, TFF3, TFG, THBS4, THEMIS, THY1, TIMP1, TIPE2, TIPE3, TKFC, TLDC2, TLE1, TM4SF20, TM4SF4, TM4SF5, TM6SF1, TM6SF2, TMBIM1, TMC5, TMCC3, TMEM106A, TMEM120A, TMEM135, TMEM139, TMEM150B, TMEM170A, TMEM236, TMEM253, TMEM37, TMEM40, TMEM41A, TMEM45B, TMEM54, TMEM72, TMEM82, TMEM89, TMEM98, TMPRSS13, TMPRSS15, TMPRSS2, TMPRSS4, TNFAIP8, TNFRSF4, TNR, TNS4, TOM1L1, TOR1AIP2, TOX3, TPH1, TPI1, TPSG1, TRAF1, TREH, TRHDE, TRIM15, TRIM31, TRIM38, TRIM40, TRIM5, TRIM66, TRPM3, TRPM4, TSKU, TSPAN15, TSPAN32, TTC22, TTC39C, TTLL2, TUBAL3, TWF1, TXN, TXNRD1, TYMP, UBE2L6, UBXN2A, UGDH, UGT1A1, UGT1A4, UGT1A6, UGT2A3, UGT2B10, UGT2B28, UGT2B7, UNC13D, UNC5B, UNC93A, UPB1, UPK1A, UPP1, UQCRC1, UQCRFS1, USH1C, USP2, VAT1, VDR, VGF, VIL1, VIPR1, VMP1, VNN1, VPREB3, VSTM2A, VSTM5, VWA8, VWCE, WFDC2, WFS1, WNK3, XDH, XKR9, XPNPEP1, XPNPEP2, XYLB, XYLT1, ZBTB16, ZCWPW1, ZDHHC9, ZMAT4, ZNF473, ZNF616, ZNF831, ZSWIM5
Column: 42003_2024_6527_MOESM4_ESM.xlsx-Sheet1-Unnamed_7

Paper: PMC11233560 (part 2 of 3)
